Paper: PMC10899210 (part 15 of 25)
Source: Rummagene, which extracts columns of genes from supplementary tables. Genes are given as human symbols even where the study used another organism, and not in the table's order.

Column: 41537_2024_439_MOESM2_ESM.xlsx-Supplementary_Data_File_S8-Unnamed_1059
Genes (28): ATP2A1, CCDC71L, CTRB2, CXCL16, DDX52, DESI1, ELMOD1, FKBP9, FNDC5, HES1, LNX1, LRATD1, MAOA, ME1, MMP17, NAAA, PPP1R9A, PRKCA, PRR12, RAB9B, SCRT1, SELENOS, SHC2, SLC71A2, SLCO1A2, TMEM242, TRIM11, WASHC3

Column: 41537_2024_439_MOESM2_ESM.xlsx-Supplementary_Data_File_S8-Unnamed_1060
Genes (28): ADGRA3, AGO1, ARMCX2, ATOSB, ATXN1, CENPS-CORT, CHST2, CRYGD, CTTNBP2, DIPK1B, DTD2, EWSR1, GAMT, HIKESHI, INKA1, NEU1, NPTXR, PDE9A, PIGS, PNMA3, PRKAR2A, RASL10A, SEMA6D, SLC7A5, SLF2, SRGAP2C, TM6SF1, WASHC5

Column: 41537_2024_439_MOESM2_ESM.xlsx-Supplementary_Data_File_S8-Unnamed_1061
Genes (22): AHNAK, ASIC2, C11orf96, CACNA1H, CNEP1R1, DDX20, EMC1, F12, GJB1, HSD17B6, KHDC4, NYAP1, PASD1, PTK7, RTN4RL2, SELENOO, SEMA3B, TMEM35A, TRIM26, TUBG1, UNCX, VPS35L

Column: 41537_2024_439_MOESM2_ESM.xlsx-Supplementary_Data_File_S8-Unnamed_1062
Genes (28): ADD2, CADPS, CCDC184, CDH5, DIP2C, DISP3, EIF5AL1, FAM241B, FLNB, H2BC12, HDX, IFT22, LDHD, LINGO3, MTERF3, NACAD, NT5C3A, PMEPA1, RAB9B, RGS4, SEC61A2, SORCS1, SPINDOC, STAC2, TMOD1, TPM2, TPM3, ZNF322

Column: 41537_2024_439_MOESM2_ESM.xlsx-Supplementary_Data_File_S8-Unnamed_1063
Genes (25): ASPN, CELSR2, CIDEB, CTR9, FECH, FOXA1, GLIPR2, GOLGA8A, GTF2A2, JAM2, KITLG, KNOP1, MICU3, MROH7, NCBP3, OTX1, PDZD9, PRELID3B, SVOP, TENM4, TRAF4, TRIM26, ZBTB41, ZNF25, ZSWIM7

Column: 41537_2024_439_MOESM2_ESM.xlsx-Supplementary_Data_File_S8-Unnamed_1064
Genes (29): ARFGEF3, ARHGEF25, ARMCX2, ATP2B1, BSND, CACNG8, CNOT11, CPTP, CYP46A1, DCLK1, DHX15, ENO3, FAM216A, FRZB, FSTL1, GABRA5, HEPH, LY86, NHSL1, NPY, PLA2G4B, PLEKHO1, RAMACL, SEMA6C, SETSIP, SLC52A2, TEN1, TNF, VWA1

Column: 41537_2024_439_MOESM2_ESM.xlsx-Supplementary_Data_File_S8-Unnamed_1065
Genes (25): ACBD7, AMOTL1, CAPN15, CCSAP, CHL1, DGLUCY, DHX9, FNDC10, GALNT9, GCN1, GPR6, HNRNPLL, INIP, MCUR1, MEIS2, MOCS1, NCF2, NKAIN2, OPCML, POU6F1, PRTN3, SERTM1, SLC71A2, U2AF1L4, ZNF423

Column: 41537_2024_439_MOESM2_ESM.xlsx-Supplementary_Data_File_S8-Unnamed_1066
Genes (26): ASTN1, C2orf15, CACUL1, CAMP, CAP2, CDC25B, CDC5L, CDO1, COBL, CPS1, FN3K, GPRASP2, HNRNPCL1, LANCL2, NIFK, PDGFRB, PLA2G4C, PRTFDC1, PTPRS, RETREG1, SH3PXD2A, SLC52A2, SNX7, TKTL1, TMEM258, UGT8

Column: 41537_2024_439_MOESM2_ESM.xlsx-Supplementary_Data_File_S8-Unnamed_1067
Genes (24): APOC2, CNEP1R1, CORO7, FAM222B, FUCA1, GLIS2, LCNL1, LIMCH1, LRTM2, LSMEM1, MIEF1, MPDZ, NELL2, NSMCE3, PKNOX2, PXDC1, RELA, SEMA7A, SGTB, SH3PXD2A, SLC71A2, TAC1, TNIK, XRCC5

Column: 41537_2024_439_MOESM2_ESM.xlsx-Supplementary_Data_File_S8-Unnamed_1068
Genes (33): AGO1, BCKDHA, BRD3OS, CBARP, CCND1, CDH20, CFAP299, CRH, DCPH1, DGCR6, EFNB3, FAM181B, FAXDC2, FKBP9, GALNT17, GOLGA8B, GRK3, HNRNPA1L2, KRT10, LNP1, LRFN3, MARF1, MCUR1, NCBP1, NHSL3, PSMB8, RHOXF2, SELENOO, SPDYE6, THEM6, TRIM47, TRO, TTYH1

Column: 41537_2024_439_MOESM2_ESM.xlsx-Supplementary_Data_File_S8-Unnamed_1069
Genes (23): APCDD1, BUD23, CACNA1H, CCSAP, CLEC2B, CLMP, DGCR6, ELOC, EPM2A, GALNT15, GFOD1, HNF1A, INTS7, MEFV, MLXIPL, MMD2, MTERF3, MVB12B, NKX6-2, SHISAL1, SLC1A5, SOX9, SPHK2

Column: 41537_2024_439_MOESM2_ESM.xlsx-Supplementary_Data_File_S8-Unnamed_1070
Genes (29): ANKRD65, BEND5, CCND1, CDK19, CMSS1, COLGALT2, DPYSL5, EIF5AL1, EMID1, FAM13C, FAM216A, GUCY1A2, HIF1A, ISL1, LAMP2, LINGO3, PHGDH, PRAG1, PSMD1, RAB9B, RAMP3, RCAN2, SHC2, SNX32, SYNGAP1, TEF, TMEM183A, TMEM74B, VSIR

Column: 41537_2024_439_MOESM2_ESM.xlsx-Supplementary_Data_File_S8-Unnamed_1071
Genes (31): AP5M1, APBB3, BMP7, C1QA, CACNA2D2, CAMK4, CIDEB, COP1, CPTP, E2F1, EIPR1, FAM222B, GLT1D1, GRIA1, GRM3, GSPT1, HDHD5, IL2RG, LILRB4, MLLT11, MSRB2, MTERF2, MYPOP, PGM2L1, RSRP1, SGO1, SOX18, TESC, TMEM240, TYMS, WDCP

Column: 41537_2024_439_MOESM2_ESM.xlsx-Supplementary_Data_File_S8-Unnamed_1072
Genes (25): AP3M1, ATP2B2, C16orf89, CAMK1D, CDS1, CMTM5, CST2, DAB2IP, DRC5, ENOX1, ERRFI1, FAM234B, KIAA0408, MICU2, MYO6, MYOM2, PKMYT1, PPP2R5E, PRUNE2, RAPGEF3, RGS7, SEMA6C, SLC6A17, TMEM35A, WDR62

Column: 41537_2024_439_MOESM2_ESM.xlsx-Supplementary_Data_File_S8-Unnamed_1073
Genes (23): ACTN2, ATAT1, BCAM, C1orf105, CACNG4, COL8A2, DDX21, EFNB3, FAM131B, GRIA3, KPTN, LIPE, PXYLP1, RAD21, RANBP9, RETSAT, SH3RF3, SLC18B1, SRSF12, SURF6, TOP2A, ZEB1, ZWINT

Column: 41537_2024_439_MOESM2_ESM.xlsx-Supplementary_Data_File_S8-Unnamed_1074
Genes (26): AP3B2, BTBD8, C2orf72, CBS, CYFIP1, DNAJC12, EMID1, EMX2, EPS8, GUCY1A1, H2BC12, HNRNPLL, KIAA1549L, PDHB, PLPP5, PRKAR2B, RAB9B, RARRES2, SEMA3B, SLC8A1, SPOUT1, TNPO1, TPM2, U2AF1L4, USP11, ZNF106

Column: 41537_2024_439_MOESM2_ESM.xlsx-Supplementary_Data_File_S8-Unnamed_1075
Genes (30): AJM1, AMY2B, BRD3OS, CACNB3, CARMIL2, CCP110, CENATAC, CTR9, DLG2, DTD2, EIF5AL1, EIPR1, EVI2A, FDXR, FYN, GPC4, GRK3, INTS13, KCNK3, KDM5D, LIFR, NEBL, PTPRB, PYGM, RBFOX3, REEP6, RTN4R, TMEM160, VIRMA, WASHC3

Column: 41537_2024_439_MOESM2_ESM.xlsx-Supplementary_Data_File_S8-Unnamed_1076
Genes (25): ABCC2, ABHD17C, AUNIP, C11orf96, C2orf15, CACNB1, CLCN4, CREB1, DNALI1, ECE2, FAM13C, FGF11, HIKESHI, INTS6L, KRT10, LDHD, NPAS2, RAB23, RPP21, SLC1A2, SPRR4, STK39, TM4SF1, TPD52L1, XIAP

Column: 41537_2024_439_MOESM2_ESM.xlsx-Supplementary_Data_File_S8-Unnamed_1077
Genes (23): ABHD17C, ALPL, APBB3, ASB1, CD83, CDK20, COL2A1, GALNT18, GOLGA8A, IGFLR1, KCNT1, KIF21A, LANCL2, LCNL1, LGI1, MAGED1, MAPK8IP2, MARF1, NR1D1, NUDT1, SLC3A1, SRPX, ZBTB33

Column: 41537_2024_439_MOESM2_ESM.xlsx-Supplementary_Data_File_S8-Unnamed_1078
Genes (22): ARFGEF3, ATP5MGL, C3orf18, CALD1, CAMK2G, CLCN6, CNRIP1, COLGALT2, FAM3A, GAREM2, GPC2, HDGFL2, HEPH, HES1, ITGB8, KMT5A, MAP3K7, NR2C1, PPFIA3, PTDSS1, SH2D5, TFAM

Column: 41537_2024_439_MOESM2_ESM.xlsx-Supplementary_Data_File_S8-Unnamed_1079
Genes (30): ALDH7A1, B3GALNT1, CBARP, COLEC12, CYP2C8, DEFB106B, EFS, FIBIN, GALNT7, GAREM1, GSTM5, IDH3B, MCM3AP, ME1, MFAP4, PGAP4, PLA2G4B, PLXNA1, PRRT1, REPS2, RTL10, SAYSD1, SEC14L5, SIRT1, SLC27A1, SPATC1L, SPON1, TRIM36, TRIQK, WASHC3

Column: 41537_2024_439_MOESM2_ESM.xlsx-Supplementary_Data_File_S8-Unnamed_1080
Genes (26): ANAPC10, CENPF, CXCR5, CYP2C18, DRC11, ELOA, HID1, HTRA2, KANSL3, KCNIP2, LRFN3, MAPK8IP2, MEX3C, MPST, OXLD1, PNMA8B, PROX2, PTTG1, RAB23, RASA3, REC8, SLC8A2, SLC9B2, SRGAP2B, SSR4, ZDHHC11B

Column: 41537_2024_439_MOESM2_ESM.xlsx-Supplementary_Data_File_S8-Unnamed_1081
Genes (22): ARL4C, CCDC85A, CIDEB, DXO, FAM217B, GJC1, GPRIN1, LAMB2, MCAM, MFSD2A, MOXD1, NKD1, NOL3, PLA2G4B, PPARD, RANBP10, SP4, SWSAP1, THEM6, TLE2, TMCC3, WDR54

Column: 41537_2024_439_MOESM2_ESM.xlsx-Supplementary_Data_File_S8-Unnamed_1082
Genes (26): AMOTL1, AP5Z1, ARHGEF6, BICC1, CFAP126, COL2A1, EIF3F, FAM222B, GOLGA8B, GRIK5, KHK, MAOA, PALD1, PDE8B, PEX5L, PGAP4, PPP2R3A, PRKCA, RGL1, RITA1, RSRP1, SMAD4, TDRP, TIMM29, UQCC1, ZSCAN9

Column: 41537_2024_439_MOESM2_ESM.xlsx-Supplementary_Data_File_S8-Unnamed_1083
Genes (30): ADAM23, AHI1, AHSP, ANKRD13B, BLZF1, CACNG8, CBARP, CRMP1, CSNK1A1L, EMX2, GIT2, HDHD5, HES1, IGLON5, KIAA1549, LMAN1L, MRM2, NLGN4X, OXCT1, PDE4B, PRC1, RAB34, SH3RF3, SLC52A2, SORD, SPART, TNNT1, TSPAN11, ZNF25, ZNF670

Column: 41537_2024_439_MOESM2_ESM.xlsx-Supplementary_Data_File_S8-Unnamed_1085
Genes (27): AP1S2, BUD13, CBARP, CELF2, CEP57, CHKB, COX14, DBF4, FHL1, FNDC10, IFNGR2, MAG, MRM2, NIPSNAP2, NR2F2, PCDH18, PKMYT1, PLPPR3, RHPN1, SEMA7A, SLC9A5, SRSF12, TBR1, TESC, TMEM158, WASHC3, WASHC4

Column: 41537_2024_439_MOESM2_ESM.xlsx-Supplementary_Data_File_S8-Unnamed_1086
Genes (27): CCSER2, CFAP97, CMTM6, CNOT11, COA4, CTSL, DXO, EEF1AKMT2, EMC3, FN1, GADD45G, GCN1, GRIN2C, HENMT1, HNRNPA1L2, HSF4, IFT22, LNPK, NFKBIL1, NTNG2, PCBP3, PIGS, PRKN, RAB5A, SIAH1, TRIM32, WNT10B

Column: 41537_2024_439_MOESM2_ESM.xlsx-Supplementary_Data_File_S8-Unnamed_1087
Genes (26): ARFGAP2, CARMIL3, CHL1, CNEP1R1, CNTFR, DGLUCY, DTX4, ELFN2, GTF2A2, HEY1, HNRNPA0, ID1, ITGA7, LSM2, MICU2, MRM3, NMRAL1, RBFOX3, RECQL4, RTL10, SALL2, SDHAF4, SPON1, TRIM32, TSC2, UGT8

Column: 41537_2024_439_MOESM2_ESM.xlsx-Supplementary_Data_File_S8-Unnamed_1088
Genes (26): ABLIM2, APCDD1, APOLD1, BCAR1, BRI3BP, CDC25A, COL1A2, EEA1, GPRIN1, HNRNPR, HOXD1, KNOP1, LHFPL3, LNP1, MED12, MICU2, MTERF2, MYORG, PARM1, PPP1R13B, SEMA6C, SLC9B2, SMARCA1, SRA1, TSLIG3C, TUBG1

Column: 41537_2024_439_MOESM2_ESM.xlsx-Supplementary_Data_File_S8-Unnamed_1090
Genes (29): ARL4D, ATP5F1E, CABLES1, CISD1, DDAH2, ERC1, FKBP1B, GPRIN1, GRIP1, GUCD1, HDAC2, LYSET, MIEF1, MIEF2, MND1, NEBL, PIGS, PPP1R3E, PTPRM, SEMA4C, SERPINE2, SH3BP4, SUSD4, TBC1D2, TEX101, TIMM29, TPM3, UTP14C, WDCP

Column: 41537_2024_439_MOESM2_ESM.xlsx-Supplementary_Data_File_S8-Unnamed_1091
Genes (24): ADGRB1, CLDN10, DAXX, GCN1, GPC6, HJURP, INTS11, KCTD13, LRP8, MCAM, MCF2L2, MMD2, PIP4P2, PPP1R1A, RABGAP1, RBMX, RTN2, SKIC2, SKP1, SUPT20H, TGFB3, TMEM144, TSLIG3C, VKORC1

Column: 41537_2024_439_MOESM2_ESM.xlsx-Supplementary_Data_File_S8-Unnamed_1092
Genes (27): ANLN, ANTXR1, ASIC3, CDH2, CHST3, CNTN2, DOK6, FKBP9, FUCA1, GDAP1L1, GRAMD2B, LIPE, MRPL58, OTUB1, PERP, PTPN13, RADX, RPL39L, SEMA3G, SLC38A5, SLC5A11, SPINDOC, TEN1, TMEM221, TRA2B, TRIM13, TTC7A

Column: 41537_2024_439_MOESM2_ESM.xlsx-Supplementary_Data_File_S8-Unnamed_1093
Genes (30): ASAP2, BMP7, C2CD5, CCL11, CDH5, DENND6B, DTNB, FAM53B, GCN1, GLIS2, GPC2, KLHDC8A, LGI4, LIMD2, NACAD, NLGN3, NQO1, PKMYT1, RAMACL, RCAN2, RGS16, SEMA3B, SEMA3F, SRA1, SVBP, TAF1A, TM2D3, UBA6, VPS35L, VPS52

Column: 41537_2024_439_MOESM2_ESM.xlsx-Supplementary_Data_File_S8-Unnamed_1094
Genes (25): AIF1, AJM1, ASS1, BORCS7, CCL3L1, CDH2, COLEC12, DGLUCY, GALNT17, HENMT1, KCNIP1, LNPK, MOSMO, NOP9, PKMYT1, PLCXD2, PTPRU, SEC14L2, SEMA3B, SLC25A12, SLC25A15, SNCAIP, SPIRE1, TFRC, TSPAN15

Column: 41537_2024_439_MOESM2_ESM.xlsx-Supplementary_Data_File_S8-Unnamed_1095
Genes (26): ABCF1, ATP5MGL, BLOC1S6, CBARP, CX3CL1, CXCL9, DCAF7, DYNLT2B, EFCAB14, FAAP100, FRS3, GDA, HUNK, IFNGR2, LRFN3, LRTM2, NEFH, NQO1, OOSP2, PAQR4, POU3F3, RAB5B, RGL2, RPGRIP1L, TPD52L1, TRIM32

Column: 41537_2024_439_MOESM2_ESM.xlsx-Supplementary_Data_File_S8-Unnamed_1097
Genes (30): ABCF1, ACKR3, ADCY5, AMY2B, ARFGEF3, BAAT, BCR, COL26A1, COX14, CSNK1A1L, EFS, FUBP1, GRIN2C, HLA-DQA1, INTS14, KIAA1549, L1CAM, MPP2, MRM3, MRPL58, PLXNB3, POTEF, PYGM, RGS14, SELENOO, SPOUT1, SRGAP2B, TCIM, TNS2, TNS3

Column: 41537_2024_439_MOESM2_ESM.xlsx-Supplementary_Data_File_S8-Unnamed_1098
Genes (27): ARL14EP, ASGR1, BMP7, BOK, CAPN5, CASKIN2, CDH24, DCAF1, EBF2, GSE1, GUCY1A1, KDM5B, MOCOS, MYO6, NSMCE3, P3H4, PJA1, RAP1B, RAPGEF5, RGL1, RGS7, RNF115, SURF6, TIMM29, TRIM36, USP13, VPS35

Column: 41537_2024_439_MOESM2_ESM.xlsx-Supplementary_Data_File_S8-Unnamed_1099
Genes (24): ATL1, ATP2B2, BSPRY, CA9, CACTIN, CLCN4, DCAF1, GID8, GUCY1A1, IFFO1, KDM1A, MAOA, MAPK4, MIEF1, NEU1, NR3C1, PIP4P1, RAP2B, RTKN2, SEMA6C, SMAP2, TLN2, UNC5B, WASHC3

Column: 41537_2024_439_MOESM2_ESM.xlsx-Supplementary_Data_File_S8-Unnamed_1101
Genes (26): ABRAXAS2, APC, AREL1, CACNB3, CGREF1, CLIC3, COXFA4L2, DGLUCY, DIXDC1, GTF2A2, HLA-DRB1, LIMCH1, LPP, MT1HL1, MYH14, PAK2, PDLIM3, RALBP1, SHISA7, SRGAP2C, STMP1, TNR, TUBB3, USP27X, VPS35, YDJC

Column: 41537_2024_439_MOESM2_ESM.xlsx-Supplementary_Data_File_S8-Unnamed_1103
Genes (23): ALPL, APOC2, ARL4C, ASGR1, C2orf15, CARD8, CBX4, DRD2, DTD2, EPHA3, EVI2B, HSPA1A, LRFN4, OLIG2, PELI3, RRP1B, RSRP1, SMIM13, SPICE1, ST8SIA3, TRNP1, TTC9, USP2

Column: 41537_2024_439_MOESM2_ESM.xlsx-Supplementary_Data_File_S8-Unnamed_1104
Genes (28): ACKR3, ANGPTL4, AP5M1, C2orf15, CAMSAP2, CELF6, CENATAC, EFNB2, ERBIN, GARIN5A, HDAC5, HNRNPCL1, IGF2BP1, IL17RB, IPCEF1, KCNQ2, KLF15, MAP6D1, MFNG, NFASC, NT5DC3, PBRM1, PTPRJ, SEMA4G, SLC23A3, SMIM13, THEM6, UGDH

Column: 41537_2024_439_MOESM2_ESM.xlsx-Supplementary_Data_File_S8-Unnamed_1105
Genes (25): AP5M1, ATP5MGL, CBS, ETFRF1, GNG3, HSPA13, ISYNA1, KCNMB4, KRABD3, LDHD, MAP7D2, MYBPC1, MYH11, NALF1, NID1, NPTXR, PACSIN3, PDE8B, PDZRN3, RAD51, SHANK1, SHROOM3, SPMIP6, TMEM263, ZNF197

Column: 41537_2024_439_MOESM2_ESM.xlsx-Supplementary_Data_File_S8-Unnamed_1106
Genes (28): C11orf96, C1QL1, CDH24, CNTN4, CRLF1, CYP2D6, DTX1, EPRS1, ERBIN, FCER2, HP1BP3, INS-IGF2, ITGB7, KIAA1549L, MBOAT1, ME1, NAXE, NINL, PKNOX2, PLEKHG5, PRSS51, PSMD4, RETSAT, RSPH9, SORCS1, TMEM35A, TRIQK, UST

Column: 41537_2024_439_MOESM2_ESM.xlsx-Supplementary_Data_File_S8-Unnamed_1107
Genes (22): CPXM1, DENND6B, DPF1, EEF1AKMT2, EIF5AL1, FAM222B, FANCD2, FRMD5, GRK3, GUCY1A2, KLK7, LANCL2, PANX2, POLD3, POU6F1, PRR7, SCARA3, SMIM13, TENM4, TNS2, VCP, ZNF610

Column: 41537_2024_439_MOESM2_ESM.xlsx-Supplementary_Data_File_S8-Unnamed_1108
Genes (23): BRCA2, CASKIN2, DLG3, EFEMP1, FSTL1, GAD1, IGSF9, LSM2, LZTS3, MYD88, MYOZ1, PAMR1, REEP6, RETSAT, SELENOO, TESC, TEX264, TRIM64, TSEN34, TUBG1, U2AF1L4, UBE2R2, UQCC1

Column: 41537_2024_439_MOESM2_ESM.xlsx-Supplementary_Data_File_S8-Unnamed_1109
Genes (26): ABHD16A, ALPL, ATM, BORA, BTBD8, BUD23, C1QTNF5, CASKIN2, CBFA2T3, CPT1C, CYP27A1, ENTREP3, FAM171A2, GRIA1, IFNGR2, LMO7, MELK, MTF2, PDE8B, POMK, PTP4A3, SCN3B, TBC1D16, TINF2, TRIQK, TSHR

Column: 41537_2024_439_MOESM2_ESM.xlsx-Supplementary_Data_File_S8-Unnamed_1110
Genes (26): CAND1, CGREF1, CTPS1, CYFIP1, DCN, DDX5, DTX1, FKBP9, FOXR2, HMGA2, LAMC1, LHFPL3, LPCAT4, MCAM, MLF1, MOCS1, PLA2G4B, POU3F3, RAB33A, RCVRN, RFLNB, SLC8A1, SPON1, SYNDIG1, WNK2, ZNF853

Column: 41537_2024_439_MOESM2_ESM.xlsx-Supplementary_Data_File_S8-Unnamed_1111
Genes (26): AFAP1L2, ARHGAP11A, ASIC1, C1orf21, CCDC71L, CHST2, CHST3, DIPK1B, FGF11, FIBIN, FOXH1, GABPB2, GATB, HLF, HOXB2, LINGO1, LTBP4, ME1, MED17, NXT2, PLEKHO1, RHBDD3, SLC38A5, SUGP1, TNFRSF6B, ZWINT

Column: 41537_2024_439_MOESM2_ESM.xlsx-Supplementary_Data_File_S8-Unnamed_1112
Genes (25): ANO8, APC, CHI3L1, COA4, DAO, EFEMP1, GPATCH2L, KIRREL3, KLF16, KLRG1, MIEF2, MSANTD4, NIPA1, NUP153, PHLDB1, PRR29, RCC1, REEP6, RMP64, RTRAF, SMARCAD1, TANGO6, TMEM278, WHRN, WWC1

Column: 41537_2024_439_MOESM2_ESM.xlsx-Supplementary_Data_File_S8-Unnamed_1113
Genes (27): AMER2, AMPH, BCAR1, CBS, CD276, CDK18, CERS1, CFAP126, COL1A2, CPTP, EHD2, FGF1, GPR15, HNRNPUL1, KHK, LCNL1, MPP2, MRM2, MYORG, PCDH9, PRR5L, RAN, RAPGEF3, TGS1, TUBA8, VPS52, ZBTB47

Column: 41537_2024_439_MOESM2_ESM.xlsx-Supplementary_Data_File_S8-Unnamed_1114
Genes (26): ABCF1, AGO4, CBX1, CCND1, CCP110, CDK9, CIPC, CNOT9, CRABP2, KCNC2, KCNN1, LPIN2, LST1, MICU2, OGDHL, PDLIM3, PLA2G6, PRODH, RANBP1, REEP6, RHBDD3, SLC18B1, SRSF12, STON1-GTF2A1L, SVOP, TUG1

Column: 41537_2024_439_MOESM2_ESM.xlsx-Supplementary_Data_File_S8-Unnamed_1115
Genes (26): AGO1, CEP19, COL1A2, DYNLT2B, ENOX1, FN1, GARIN5A, HLF, KLHDC8A, KMT5A, KPNA3, LZTS1, MYH14, NEBL, NHSL1, PLK1, PNMA3, PPP1R11, PRSS3, PTPRN2, RBM8A, SLC3A1, TMEM92, TNFRSF6B, TSLP, ZBTB46

Column: 41537_2024_439_MOESM2_ESM.xlsx-Supplementary_Data_File_S8-Unnamed_1116
Genes (23): ABCG2, ANKRD13B, ANKRD6, C2orf15, CALD1, CDK11B, CEP164, CRTAC1, DGCR6, DLG2, HENMT1, LYVE1, MAGEE1, MRC2, NCBP2, NDP, NEDD4, PRSS3, RIN1, SEC14L2, SRGAP2B, SYNPO, XPO1

Column: 41537_2024_439_MOESM2_ESM.xlsx-Supplementary_Data_File_S8-Unnamed_1117
Genes (28): ANKRD13B, ANTXR1, BEGAIN, C2CD5, CADPS, CNEP1R1, COX14, DEPP1, FAAP100, FABP6, FN1, HEMGN, HNRNPU, HTRA2, ITGA3, KHDC4, LRP3, MIEF2, MYO6, PAIP2B, PDE4B, RAD51, RANBP3, SALL2, SH3GL2, TMEM263, TUB, VWA1

Column: 41537_2024_439_MOESM2_ESM.xlsx-Supplementary_Data_File_S8-Unnamed_1118
Genes (29): AS3MT, CDH2, CISD1, CX3CL1, CYBA, DNAJC7, GOLGA8B, GTF2IRD1, HES1, KANSL3, LAMC3, LIPG, MICU3, NID1, NLGN4X, PKNOX2, PRPF39, REPS2, RSPH9, SEMA3F, SLC27A1, SMC3, SNTB2, ST18, STS, SYNM, TEF, TRIQK, TRO

Column: 41537_2024_439_MOESM2_ESM.xlsx-Supplementary_Data_File_S8-Unnamed_1119
Genes (29): ANGPTL4, ATL1, C16orf89, CARD11, CARMIL2, CYP4F12, ESPL1, FAM229B, FKBP10, GALNT12, HDHD5, LARGE1, MAPK10, NTM, NUF2, PPFIA3, PTPRU, RAPGEF4, RITA1, RPA2, SGCZ, SH2D5, SYNCRIP, TENM4, TRIM32, TSPAN18, UGDH, ZBTB47, ZCCHC12

Column: 41537_2024_439_MOESM2_ESM.xlsx-Supplementary_Data_File_S8-Unnamed_1121
Genes (25): ABHD16A, ADGRA1, BCLAF1, BRD3OS, CAPN6, CLCN4, COXFA4L3, DDTL, EHD2, GREB1, HNRNPA3, INAFM2, LRP4, ME1, PIDD1, PLA2G4B, PPP4R3A, PTPRM, SCARA3, SUGP1, SYNM, TEN1, TMEM74B, TSPAN6, YWHAQ

Column: 41537_2024_439_MOESM2_ESM.xlsx-Supplementary_Data_File_S8-Unnamed_1122
Genes (24): ADCY2, ADRA2A, CBARP, CLIP1, FRMD3, GDF11, IDNK, MTUS1, MYEF2, NFASC, NIFK, NUTM2B, PPFIA2, PPM1K, PPP1R10, PRKAR2B, RAMP2, RCAN3, RPRM, SETSIP, TMA7, VSIR, WNK2, YEATS2

Column: 41537_2024_439_MOESM2_ESM.xlsx-Supplementary_Data_File_S8-Unnamed_1123
Genes (22): AJM1, BORCS7, CELSR2, FOXB1, GAMT, HIKESHI, HSPB6, KIF3A, MBOAT2, MRGBP, MRM3, PPP4R3A, PTPRU, RAB3D, RARG, RTL5, SHROOM1, SRGAP2C, SRSF1, THEM6, VPS35L, WFDC1

Column: 41537_2024_439_MOESM2_ESM.xlsx-Supplementary_Data_File_S8-Unnamed_1124
Genes (26): ADGRB2, ARHGEF10L, AVPI1, CDC25B, CIT, DEPP1, DOT1L, ENTREP2, ETFRF1, FZD5, GK, IFI27, KIF4B, NSD3, PLXNA4, PTPRS, RGS14, RIMS3, RSRP1, SLC16A1, TCEA2, TNR, TRA2B, TUG1, WWC1, ZNF572

Column: 41537_2024_439_MOESM2_ESM.xlsx-Supplementary_Data_File_S8-Unnamed_1125
Genes (26): AJM1, CAPN10, CAVIN2, CDS1, DDAH1, ELMOD1, EPOP, GAREM2, GPHN, KCNK2, KCTD7, KHDC4, LONRF2, MMD2, MRM3, NMRAL1, NR2F2, OTUD7B, PAPOLA, PPP1R10, PRR12, RAB9B, RGS19, SGO1, SLC38A3, SUV39H1

Column: 41537_2024_439_MOESM2_ESM.xlsx-Supplementary_Data_File_S8-Unnamed_1126
Genes (22): AHR, AP5M1, ART3, ASTN1, BCHE, CCND1, CCSAP, DCLRE1B, FKBP9, FRMD6, LRRC73, MICAL1, NCAPG, NOVA1, PIGS, RAB34, RAB3C, RBP1, SRSF10, THEM6, ZFPM2, ZNF532

Column: 41537_2024_439_MOESM2_ESM.xlsx-Supplementary_Data_File_S8-Unnamed_1127
Genes (26): ALCAM, CACNB4, CCND1, CISD1, E2F4, GCN1, GUCD1, HIGD1B, HIVEP1, LYRM1, NPPA, NR1D1, OTOF, PODXL, PRELID3B, PTGR1, RABL6, ROM1, SLC35F1, SRRM3, STON1-GTF2A1L, SUZ12, SYNPR, TPST1, TRIM32, UTP11

Column: 41537_2024_439_MOESM2_ESM.xlsx-Supplementary_Data_File_S8-Unnamed_1129
Genes (25): AMER2, CDC20, CDHR1, CFAP126, DCHS1, DNM3, EBF4, EPHB2, GPR161, GTPBP4, IL15RA, INTS14, KCTD7, LARP6, MRPL58, MYO5B, NOL3, PLEKHG5, PLPPR3, RAMACL, SCARB1, SEC14L2, SP3, TSPYL5, ZNF641

Column: 41537_2024_439_MOESM2_ESM.xlsx-Supplementary_Data_File_S8-Unnamed_1130
Genes (28): CGREF1, CHGB, CNKSR2, CRYZ, CYFIP2, EIPR1, FOXO6, HRH3, INAFM2, JAKMIP1, LFNG, MIEF1, MNAT1, NADK2, OGDHL, PGBD5, PPP1R3E, RALYL, RYBP, SGCB, SMIM19, SPIRE2, SRGAP2C, THUMPD3, TOMM40L, VGF, VWF, ZNF423

Column: 41537_2024_439_MOESM2_ESM.xlsx-Supplementary_Data_File_S8-Unnamed_1131
Genes (26): BACH2, CADM2, CAPN5, DEDD2, EMC3, GALNT18, KCNG1, MDM4, MRPL58, NUFIP2, PCP4L1, PLK4, PRKD1, REPS2, SASH1, SELENOT, SLC18B1, SUGP1, TLK2, VSTM2A, WDR83, WNK2, WNT10B, ZDHHC21, ZNF367, ZNF703

Column: 41537_2024_439_MOESM2_ESM.xlsx-Supplementary_Data_File_S8-Unnamed_1132
Genes (28): ABHD17A, ALOX15B, CDH10, CDKL2, DTD2, EFNA4, EIPR1, FNDC5, GABPB1, GALNT17, GDF11, HES4, HTRA2, IFI27, KRTAP15-1, NECTIN2, PBK, PDGFRA, PGAP4, PLXNA1, RBBP7, RDH12, SEC31B, SLC24A3, SLC41A1, TPD52L1, TRNP1, ZSWIM5

Column: 41537_2024_439_MOESM2_ESM.xlsx-Supplementary_Data_File_S8-Unnamed_1133
Genes (24): CPNE7, DENND2A, DGLUCY, FAAP20, GUCY1A1, HES4, KIF18A, KIF3A, LIMD2, LZTS3, NINL, OGDHL, PKMYT1, PXDC1, RBBP4, SELENOO, SGF29, SMARCE1, SNORC, SPRED1, STK16, TGFB2, TMEM242, TRIM11

Column: 41537_2024_439_MOESM2_ESM.xlsx-Supplementary_Data_File_S8-Unnamed_1134
Genes (29): ADM5, ANGPTL4, APCDD1, CA12, CHST10, CNTNAP2, DMAC2, DPP6, EFCAB14, FAM234B, FAT4, GNL2, GRK3, JAM2, MAGEE1, NECTIN1, NLGN4X, NOMO1, PRTFDC1, RAB36, RSPH9, SLC24A2, SLC4A1AP, SLC71A2, SNW1, SYNJ1, THRB, TMEM94, ZCCHC12

Column: 41537_2024_439_MOESM2_ESM.xlsx-Supplementary_Data_File_S8-Unnamed_1135
Genes (23): BHLHE41, CBX4, CCDC3, CDH24, CPTP, DCLK3, DGCR6, EPHA4, GPRASP2, IL17RB, KCNE5, MICALL2, NCEH1, NECTIN3, NEU1, NIFK, RTL10, SAAL1, SLC29A4, SLC7A1, TMEM150C, TREH, ZMYM2

Column: 41537_2024_439_MOESM2_ESM.xlsx-Supplementary_Data_File_S8-Unnamed_1136
Genes (26): ACTN2, AJM1, C16orf78, CDK11B, CNTNAP4, DCLK1, EIF5AL1, EMC2, EMX2, FRRS1L, GLT1D1, GPC2, INKA1, NCAPH2, NOMO1, NPAS2, PPP1R26, PWP2, RP2, RPS6KA1, SLC35F6, SNW1, TMEM245, USP4, WFDC1, ZNF532

Column: 41537_2024_439_MOESM2_ESM.xlsx-Supplementary_Data_File_S8-Unnamed_1137
Genes (28): ABLIM2, AK4, AP5M1, CAMSAP2, CCDC85B, CLCN4, DEDD2, DNALI1, FGF17, GPRASP2, GRAMD1B, HELLS, LGALS9, MTERF3, OR6B3, PAX6, PDLIM3, PLPP2, PTGIS, RFC4, RIMS1, RPL39L, SHROOM3, ST3GAL4, TRAP1, UQCC1, WDR83, ZNF488

Column: 41537_2024_439_MOESM2_ESM.xlsx-Supplementary_Data_File_S8-Unnamed_1138
Genes (25): ACAT2, AFF3, CCDC71L, CDK11B, CEBPD, CELF2, CFAP97, COX7A1, FNDC10, GDF11, GPC4, GRAMD2B, IFI27, IFT22, MAGT1, MAPK10, MCRIP2, NEMP1, NIPAL4, PPIA, PPP4R3A, RIMS4, TMEM97, TRAF1, ZNF532

Column: 41537_2024_439_MOESM2_ESM.xlsx-Supplementary_Data_File_S8-Unnamed_1139
Genes (24): ABR, ACSL6, ADCY6, CD48, CHST3, DENND6B, EFNA5, FZD3, IGLON5, LAMB1, MRM3, MSRB1, NCAPH2, NEFH, PAK6, PDLIM3, PPP1R3C, PRSS21, RMDN3, RSBN1L, SMARCA1, TMEM178A, TMEM242, TRAF2

Column: 41537_2024_439_MOESM2_ESM.xlsx-Supplementary_Data_File_S8-Unnamed_1140
Genes (24): AATF, ABLIM3, ARHGEF25, ARID2, ASGR1, CA8, DTNB, ELOVL6, FOXH1, FRRS1L, GADD45G, GLI2, GNB5, INAFM2, LENG1, MICALL2, OLFM2, PDE6B, PRICKLE4, PTPRM, SVIL, TSPAN15, UGT8, WWC1

Column: 41537_2024_439_MOESM2_ESM.xlsx-Supplementary_Data_File_S8-Unnamed_1141
Genes (26): AKAP5, ARHGEF25, ASIC2, CCDC8, CDH20, DAXX, DENND1A, DOK5, GALNT18, GPR27, GRIP1, GSTM3, HDAC2, INIP, MSL2, OR13C5, PLAC9, PPP4R3A, RNF14, SESN3, SHISA7, SLC71A1, SSX2IP, TEAD1, TRIQK, VPS52

Column: 41537_2024_439_MOESM2_ESM.xlsx-Supplementary_Data_File_S8-Unnamed_1142
Genes (27): ALOX5, ANKS1B, CA12, CCDC85B, CD244, CDK12, COA4, CRYZ, CTSL, E2F5, HDHD5, KHDC4, KHK, KREMEN1, MEIS2, NATD1, NPC2, RABL6, RASL11B, RFTN2, SLC27A1, SLC39A10, TRH, VAMP1, WDR46, ZC3H3, ZNF853

Column: 41537_2024_439_MOESM2_ESM.xlsx-Supplementary_Data_File_S8-Unnamed_1143
Genes (25): ARHGAP20, ATF7IP, CAPN5, CBFA2T3, CCNQ, DOCK4, FAAP20, FRRS1L, GALNT12, GLDC, HSD17B6, LHX8, MMP17, MRNIP, MTCL2, NEU1, NR1H2, SRA1, SRY, SUGP1, TCF19, TMEM145, TMEM47, UTP11, ZNF540

Column: 41537_2024_439_MOESM2_ESM.xlsx-Supplementary_Data_File_S8-Unnamed_1144
Genes (29): ARHGEF25, CENPV, CXCR4, ELAVL2, EPHB2, FAM171B, GSKIP, IL18, INTS11, KREMEN1, MAP2K6, MED1, NSD2, PANK1, PRSS3, RAB9B, RANBP3L, RC3H1, REEP6, SH3PXD2B, TNFSF13, TPM2, TRIM32, TSPAN11, UBTD2, UNC13B, VAMP1, VPS35, ZMIZ1

Column: 41537_2024_439_MOESM2_ESM.xlsx-Supplementary_Data_File_S8-Unnamed_1145
Genes (26): A2ML1, AP5M1, ASTN1, ATP2B3, BCOR, C6orf141, CENPF, CLDN10, GDAP1L1, GPSM1, IQCK, LSM2, MFSD2A, MOSMO, MSANTD4, OPALIN, OXCT1, PAXX, PDE8B, PSMC5, PUM3, RBP2, SNAP91, TFE3, TGFB3, VPS35L

Column: 41537_2024_439_MOESM2_ESM.xlsx-Supplementary_Data_File_S8-Unnamed_1146
Genes (28): ANKRD34A, ASPM, CENPV, CHST2, EBF4, EIPR1, ERG28, FAM13C, FGFR3, GSE1, HDGFL2, IFI27, KHK, KIF21B, KLHL42, MLLT11, NEBL, NR4A2, NRXN1, PDGFRB, RSRP1, SDE2, SELENOS, SIN3A, SLF2, SRGAP1, UBA1, WASHC5

Column: 41537_2024_439_MOESM2_ESM.xlsx-Supplementary_Data_File_S8-Unnamed_1147
Genes (30): ACSL6, ADCY5, AP1G2, ARHGAP20, CA12, CCK, CTTNBP2, DCAF5, DTX4, EHD2, EIPR1, ENTREP3, ERBB4, HLF, KIAA1671, LIMD2, MPDZ, NAPEPLD, NCOA4, NMRAL1, NRK, RAPGEF5, RASAL2, RFX5, RTKN, SAYSD1, SLC24A5, SMARCA1, THAP12, TRIM26

Column: 41537_2024_439_MOESM2_ESM.xlsx-Supplementary_Data_File_S8-Unnamed_1148
Genes (24): ASXL1, BOC, CAPN5, CDH13, CFAP126, DGAT2, EFEMP1, ESPL1, FNDC5, FRRS1L, HR, MAPK7, MRM2, PLA2G4B, PRPF39, RFXANK, SELENOO, SLC7A10, SPRN, SQLE, SUGP1, USP2, VPS52, ZNF532

Column: 41537_2024_439_MOESM2_ESM.xlsx-Supplementary_Data_File_S8-Unnamed_1149
Genes (24): ABCG4, AK4, AP5M1, BRD8, CDH24, CDK5R2, DENND2A, INTS11, KCNG1, LEF1, MAOA, MCF2L, NADK2, NFIC, NSG2, RCAN1, RCOR1, RITA1, SH3PXD2A, SLC35F1, TGM2, TIMCC, TMEM248, WASHC5

Column: 41537_2024_439_MOESM2_ESM.xlsx-Supplementary_Data_File_S8-Unnamed_1150
Genes (24): ADGRL2, ASIC2, ATAT1, CHRD, CMTM5, CTC1, DACT3, EBF4, GDAP1L1, GNG13, IQSEC2, KAT6A, PDZRN4, PIP5K1B, RHOXF2, RNF144A, SFT2D3, SGCE, SIN3B, SLC8A1, SPIRE2, SRA1, STAC2, TMEM163

Column: 41537_2024_439_MOESM2_ESM.xlsx-Supplementary_Data_File_S8-Unnamed_1151
Genes (25): ABCA1, ABCF1, ALMS1, ATP2B3, BBOX1, CASKIN2, CCDC3, CHL1, DOCK3, EIF5AL1, GTF2IRD1, HNRNPCL1, LIX1, MAP7D2, MSANTD4, NOTCH3, NRP1, SGCB, SLC30A6, SLC52A2, SRRM3, SVBP, TMEM263, UBTD1, ZNHIT3

Column: 41537_2024_439_MOESM2_ESM.xlsx-Supplementary_Data_File_S8-Unnamed_1152
Genes (30): ABCB1, APCDD1, BLOC1S4, CBLN4, CHGB, FAM216A, FAXDC2, GPR39, HENMT1, IFI27, JARID2, JMJD1C, KRT40, MAOA, MAST1, MCAM, MTERF2, NDP, NOA1, PELI3, RPP21, SDHAF4, SEMA6C, SH3RF3, SLC68A1, SMIM10, TRAPPC11, UBALD1, UBR5, UNC5A

Column: 41537_2024_439_MOESM2_ESM.xlsx-Supplementary_Data_File_S8-Unnamed_1154
Genes (29): ABCG2, ADGRA1, AKR1C2, ANOS1, BCL3, CCDC71L, COQ8B, DEDD2, DUSP15, EFS, ENTREP3, FBLN2, GON7, HAMP, KRTAP10-3, LONRF2, LRP8, NR0B2, NSD3, PALD1, PLPPR1, SLC4A3, SLC52A2, SPOUT1, STS, UNC13B, VWF, ZFP62, ZNF532

Column: 41537_2024_439_MOESM2_ESM.xlsx-Supplementary_Data_File_S8-Unnamed_1155
Genes (24): C1QTNF3, CDC20B, CERS4, CFLAR, CHADL, CLDN10, CNPY1, CPTP, CXCR4, CXCR5, DNAJC12, EFNA5, ELOC, FAXDC2, FCGR2A, KLHL42, MINDY2, MSANTD4, PARD6A, TMEM74B, UBE3A, WASHC3, ZBED11, ZNF558

Column: 41537_2024_439_MOESM2_ESM.xlsx-Supplementary_Data_File_S8-Unnamed_1157
Genes (29): ACSL6, AMY2B, ARRB1, CALB2, CEBPE, COA4, DTD2, EIF5AL1, FAM222B, FRS3, GCOM1, GSE1, LUZP4, MED23, MEIS2, MVB12B, NFKB2, NFKBIL1, PFDN4, PKMYT1, PPP1R3E, PTPRM, RPS6KA1, SLC38A5, SMIM13, SORL1, TLN2, VPS35L, ZSWIM9

Column: 41537_2024_439_MOESM2_ESM.xlsx-Supplementary_Data_File_S8-Unnamed_1158
Genes (25): ALOX5, ANO8, ATP8A1, BCAS3, DENND2A, ELFN2, FAM171B, IFI27, IQCK, IQSEC2, KCNE5, KCNQ5, LIX1, MAP2K6, ME1, MED13L, NCOA2, OR10H3, PTPN13, RAB26, RBP1, SLC35F6, SLC68A1, TPM3, VPS35L

Column: 41537_2024_439_MOESM2_ESM.xlsx-Supplementary_Data_File_S8-Unnamed_1159
Genes (26): ACSL6, CD83, CDH20, COA4, CORT, CYFIP1, DTD2, EIF5AL1, ENTPD3, GLI2, ITGA3, KCTD1, MSANTD3, NCOA3, NSD1, NSD2, NSMCE3, NUPR1, PCGF2, PPP1R10, SLN, SMIM11, SNAPC4, STOX1, TMEM263, YJU2

Column: 41537_2024_439_MOESM2_ESM.xlsx-Supplementary_Data_File_S8-Unnamed_1160
Genes (30): ARHGAP20, C2orf15, CACTIN, CDR2L, CPNE7, CRH, DIP2C, DTD2, FAM234A, GRIP1, IGFBP2, KCNK2, KCTD1, MUTYH, NAXD, NECTIN1, NFKBIB, NRIP3, PTPN5, RNF8, SERPINE2, SPON1, STAC2, SUSD4, TFIP11, TMEM35A, TNS2, TRAF4, UBALD1, USP6NL

Column: 41537_2024_439_MOESM2_ESM.xlsx-Supplementary_Data_File_S8-Unnamed_1161
Genes (23): ACTR6, BCL6, CAPRIN2, COL1A2, DDX17, DGCR6, DNPH1, GPR161, GPR39, IER5, ITGA7, KCNG1, MEIS2, MSANTD3, MYRF, NSD2, PYGO1, RBP1, SEZ6L, SLC14A1, STX1A, ZBTB16, ZNF449

Column: 41537_2024_439_MOESM2_ESM.xlsx-Supplementary_Data_File_S8-Unnamed_1162
Genes (24): ACSBG1, ANO8, ANTKMT, ATP5MGL, C10orf105, DGLUCY, FAM216A, GUCY1A2, INPP5A, LANCL2, MLLT10, ORC1, PRAMEF20, RAB9B, RTL8B, RXRB, SLC2A11, SLC6A17, SLC8A2, SMARCA1, TECPR2, TMEM171, TOX2, ZZZ3

Column: 41537_2024_439_MOESM2_ESM.xlsx-Supplementary_Data_File_S8-Unnamed_1163
Genes (26): AGFG2, ANTXR1, CCNA2, CCND2, CHST3, CLTC, DESI1, DGCR6, DPH5, HLA-DRA, MAPK12, MFAP2, NECTIN2, PP2D1, PROX1, RASA3, RITA1, SF3B1, SH3RF3, SNX25, SOX10, SOX3, SPINDOC, SPIRE2, SRSF12, TRIM32

Column: 41537_2024_439_MOESM2_ESM.xlsx-Supplementary_Data_File_S8-Unnamed_1165
Genes (27): C2orf15, CDH2, CDH20, CHRNA3, CSNK1A1L, CYBA, DNAJC15, DXO, EIPR1, GPR17, IRS2, MALSU1, NOMO1, PLCB2, PPP1R11, PYCR1, RAB21, RAC3, RETSAT, RGN, RXRG, SLC52A2, SS18L1, SYNDIG1, SYT12, TMEM108, UHRF2

Column: 41537_2024_439_MOESM2_ESM.xlsx-Supplementary_Data_File_S8-Unnamed_1166
Genes (24): C2orf15, CPTP, CSK, DEFB124, DYRK1B, EMID1, ENDOD1, HENMT1, INTS11, JCAD, KAZN, LPL, MAOA, MCM5, NFASC, NMRAL1, PRPF39, RHBDD3, SGCB, SGF29, SLC5A2, TRIM7, TTLL7, ZNF227

Column: 41537_2024_439_MOESM2_ESM.xlsx-Supplementary_Data_File_S8-Unnamed_1167
Genes (24): ACD, CADM2, CCN2, CDKN2C, CENPV, CHKB, CYP11A1, FRS3, FXR1, H1-1, IFNGR2, KCNRG, KLHL32, LHFPL6, MRPL58, NIFK, PCBP3, PLPP5, RAB9B, RBSN, RHOXF2, RITA1, SLC25A39, TMEM178A

Column: 41537_2024_439_MOESM2_ESM.xlsx-Supplementary_Data_File_S8-Unnamed_1169
Genes (28): ACD, ADAM23, ANO8, BUD23, CARD19, DZIP1, ENOX1, FLRT3, HES4, JADE3, KIRREL1, KLK6, LMO2, LRRC73, LUC7L2, MCAM, MMD, PPFIA2, PRIMPOL, PYCR1, RASSF2, SLC38A3, SLC9A3, SMIM11, VPS11, WASHC3, WLS, WWC1

Column: 41537_2024_439_MOESM2_ESM.xlsx-Supplementary_Data_File_S8-Unnamed_1170
Genes (28): CALB2, CD276, CEP128, CYP39A1, DKC1, EBF4, EMSY, ENOX1, GOLGA8B, GSTT1, HTRA1, LIMCH1, MSANTD4, NECTIN1, NRSN1, PAK6, PCNX3, PHF21B, PNMA8B, RGS14, RLIM, SCRG1, SEMA4A, SYBU, SYNJ1, VPS35L, WWC1, ZFP90

Column: 41537_2024_439_MOESM2_ESM.xlsx-Supplementary_Data_File_S8-Unnamed_1171
Genes (23): BCR, CACNA1H, CADM1, CD72, DIPK1B, ERBIN, ERRFI1, GGT5, GLIPR2, GPR135, ISL1, KMT5A, MAGI2, MMP15, NSD3, P3H4, PFDN4, PLPP1, SLC2A11, SPRN, SRCIN1, TARDBP, TSPAN33
